Paper: PMC8967035 (part 8 of 10)
Source: Rummagene, which extracts columns of genes from supplementary tables. Genes are given as human symbols even where the study used another organism, and not in the table's order.

Column: pone.0262378.s009.xlsx-50_nM_ful_down-MCF7
Caption: RNA-seq differential expression data for MCF7, T47D, and ZR751 cells treated with CPI-1612, Fulvestrant, or combination.Source data for S3A Fig.(XLSX)  Click here for additional data file
Genes (1853): A4GALT, ABCA1, ABCA12, ABCA2, ABCB4, ABCB9, ABCC2, ABCC3, ABCC5, ABCG1, ABCG2, ABHD11, ABHD14A-ACY1, ABHD17C, ABLIM3, ABTB2, ACACA, ACACB, ACAP3, ACKR3, ACOX3, ACP3, ACSL3, ACSS1, ACTL10, ADAM12, ADAM15, ADAMTS1, ADAMTS19, ADAMTS9, ADAP1, ADCY5, ADCY6, ADCY9, ADGRB2, ADGRD1, ADGRD2, ADGRE5, ADGRF4, ADGRG1, ADGRG6, ADGRL1, ADGRL2, ADM2, ADORA1, ADORA2A, ADORA2B, ADRA1B, ADRA2C, AEN, AFAP1, AFAP1L2, AGO2, AGPAT2, AGR2, AGRN, AGTR1, AHNAK, AHR, AHRR, AIMP2, AJAP1, AJM1, AK4, AKAP1, AKAP12, AKNAD1, AKT1, ALDH1A2, ALDH1A3, ALDH1B1, ALDH3B2, ALKBH2, ALPK3, ALS2CL, AMER1, AMFR, AMIGO2, AMOTL1, AMOTL2, AMPD2, AMZ1, ANGPT4, ANGPTL4, ANK1, ANK3, ANKLE1, ANKRD13B, ANKRD2, ANKRD22, ANKRD23, ANKRD30A, ANKRD30B, ANKRD34A, ANKRD34B, ANKRD35, ANKRD39, ANKRD50, ANPEP, ANXA3, ANXA9, AOX1, AP5B1, APBB2, APCDD1L, APOBR, APOL4, AQP3, AR, ARAP1, ARC, ARFGEF3, ARHGAP10, ARHGAP12, ARHGAP24, ARHGAP29, ARHGAP30, ARHGAP32, ARHGAP35, ARHGAP4, ARHGAP42, ARHGAP8, ARHGEF10, ARHGEF10L, ARHGEF16, ARHGEF19, ARHGEF28, ARHGEF3, ARHGEF6, ARID1B, ARID3A, ARID5B, ARL11, ARL4A, ARMC3, ARMC9, ARRB1, ARRDC1, ARVCF, ASAH2, ASAP3, ASCL2, ASIC1, ASPNAT, ATP11C, ATP1B1, ATP2A3, ATP2B1, ATP6V0A4, ATP6V1C2, ATP7B, ATP8A1, ATP8A2, ATP8B1, ATP8B2, ATXN1, AUTS2, AVPI1, AXIN2, B3GNT3, B3GNT5, B3GNT8, B4GALNT3, B4GALNT4, B4GALT1, BAG1, BAG3, BAHCC1, BAMBI, BANK1, BARX2, BASP1, BATF, BBC3, BCAR3, BCAS1, BCAS3, BCAS4, BCL2, BCL3, BCL6, BCL9, BCL9L, BCOR, BDKRB2, BEND3, BHLHA15, BHLHE40, BHLHE41, BIK, BIN1, BIRC7, BLK, BLNK, BLVRA, BMERB1, BMF, BMP5, BMP7, BMPR1B, BOC, BOK, BPIFB1, BRINP2, BRINP3, BTG1, BYSL, BZW2, C14orf132, C1QTNF1, C1QTNF6, C1orf159, C1orf21, C1orf226, C2CD2, C2CD4C, C2CD4D, C3orf49, C5AR2, C6orf132, C6orf141, C9orf152, CA12, CA2, CA4, CAB39L, CABLES1, CACHD1, CACNA1C, CACNA1D, CACNA1H, CACNA1I, CACNB3, CACNG4, CADPS2, CALHM2, CALML4, CALML5, CAMK1D, CAMK1G, CAMK2N1, CAMKK1, CAMKK2, CAMSAP3, CAP2, CAPN12, CAPN13, CAPN9, CARD10, CASKIN2, CASZ1, CAV1, CBARP, CBFA2T3, CBR3, CBX2, CBX6, CCDC125, CCDC159, CCDC170, CCDC183, CCDC33, CCDC57, CCDC68, CCDC78, CCDC83, CCDC86, CCDC88C, CCDC89, CCDC9B, CCN5, CCND1, CCNP, CCR1, CCR3, CCSER1, CD14, CD24, CD276, CD36, CD44, CD55, CDC25B, CDC42EP1, CDC42EP2, CDC42EP4, CDC42EP5, CDC42SE1, CDH1, CDH11, CDH18, CDH3, CDH5, CDK18, CDK6, CDKN1C, CDV3, CDYL, CDYL2, CEACAM19, CEACAM5, CEACAM7, CEBPA, CEBPB, CECR2, CELF3, CELSR1, CELSR2, CEMIP2, CEP290, CERK, CERS4, CFAP206, CFAP52, CGN, CHCHD4, CHD3, CHD4, CHD5, CHDH, CHEK2, CHPT1, CHRD, CHRM1, CHST1, CHST15, CHST3, CIB3, CIROZ, CISD3, CISH, CITED2, CITED4, CLCF1, CLDN3, CLDN4, CLDN7, CLDN9, CLEC3A, CLIC1, CLIP4, CLMB, CLMN, CLN3, CLPSL2, CLUH, CMBL, CNGA3, CNNM1, CNNM3, CNNM4, CNOT12, CNTNAP3B, CNTNAP3C, COA7, COBL, COBLL1, COL16A1, COL28A1, COL9A2, COL9A3, COMT, COMTD1, CORO2A, CP, CPAMD8, CPNE2, CPNE7, CPT1A, CRACD, CRACR2B, CRAT, CREB3L4, CREG2, CRIM1, CRIP2, CRYBG1, CSGALNACT1, CSMD3, CSPG4, CSRNP1, CSTA, CTBP2, CTDSP1, CTDSP2, CTU1, CUEDC1, CXCL12, CXCR4, CXXC4, CXXC5, CYB561, CYP1A1, CYP1B1, CYP24A1, CYP26A1, CYP2B6, CYP2J2, CYP2W1, CYP4B1, CYP4F22, CYP4F8, DACH1, DAPK2, DBN1, DBNDD1, DBNDD2, DBP, DCAF4, DCLK1, DCPH1, DDAH2, DDR1, DDX60L, DEGS1, DEGS2, DENND2D, DEPP1, DEPTOR, DGKH, DHCR24, DHCR7, DHRS3, DIO2, DISC1, DKK1, DLC1, DLEU7, DLG3, DLG4, DLG5, DLGAP3, DLX1, DLX2, DLX3, DMP1, DNAH17, DNAJC12, DNMBP, DNPEP, DOCK10, DOCK2, DOCK5, DOCK8, DOK7, DOP1B, DPH6, DRAM1, DRD1, DSC2, DSCAM, DSP, DTNA, DTX3L, DUSP16, DUSP2, DUSP4, DUSP5, DUSP8, DVL1, E2F5, EBF4, ECE1, EDA2R, EDN1, EEF1AKMT4, EEIG1, EEIG2, EFHD1, EFNA1, EFNA3, EFNA5, EFNB2, EFR3B, EGFL8, EGLN3, EGR3, ELAPOR1, ELF3, ELF5, ELFN2, ELL3, ELOVL2, ELOVL5, ELOVL6, ELP2, EML5, EMP1, EMP2, EMX1, ENC1, ENO3, ENPP1, ENTPD6, ENTPD8, ENTREP1, EPB41L1, EPB41L2, EPB41L4A, EPB41L5, EPHA2, EPHA3, EPHA4, EPHA6, EPHA7, EPHA8, EPHB4, EPN3, EPS15, EPS8, EPS8L1, EPS8L2, ERAP2, ERBB2, ERBB3, ERF, ERGIC1, ERICH2, ERMP1, ESPN, ESR1, ESRP1, ESRP2, ESRRA, ETS2, ETV6, EVA1C, EVL, EVPL, EXOC3L4, EYA2, F12, F7, FADS1, FAM107B, FAM110A, FAM110B, FAM110C, FAM131C, FAM174B, FAM178B, FAM234B, FAM241A, FAM43A, FAM53B, FAR2, FASN, FAT1, FAT4, FBLIM1, FBP1, FBRSL1, FBXL16, FBXW10B, FBXW12, FCMR, FDFT1, FGD3, FGFR1, FGFR2, FGFR3, FGFR4, FHIP2A, FHL2, FIBCD1, FILIP1L, FJX1, FLNB, FLNC, FLOT1, FLRT2, FLRT3, FLT3, FLVCR2, FN1, FNBP1L, FOS, FOSL1, FOSL2, FOXA1, FOXC1, FOXD4, FOXI1, FOXO6, FOXP1, FOXP2, FOXP4, FPGS, FRAT2, FREM2, FRK, FRMD3, FRMD4A, FRMD6, FRMPD2, FSBP, FSTL3, FSTL4, FURIN, FUT2, FUT8, FUT9, FXYD3, FZD5, GAB2, GABRP, GADD45B, GADD45G, GALNT16, GALNT3, GALNT6, GALNT7, GALNTL6, GAS2L1, GATA2, GATA3, GATA4, GBP2, GCNT4, GDF15, GDPD3, GDPD5, GEM, GFRA1, GHR, GLI3, GLIS2, GLUL, GMPR, GNA14, GNAI1, GNAO1, GNB1L, GNL3, GOLGA7B, GPAT3, GPD1L, GPER1, GPR139, GPR157, GPR158, GPR160, GPR173, GPR37, GPR37L1, GPR39, GPR4, GPR68, GPR87, GPRC5A, GPRC5C, GPRIN3, GPT, GRAMD1A, GRAMD2A, GRAMD4, GRB14, GRB7, GREB1, GREB1L, GRHL1, GRHL2, GRHL3, GRIK3, GRIN1, GRM4, GRPR, GSE1, GSR, GSTM5, GTF2IRD1, GUCY1A2, GULP1, H2AC21, H3C8, HAGHL, HCAR1, HCAR2, HCAR3, HCN2, HDAC7, HDAC9, HDGFL3, HEBP1, HECW2, HEPHL1, HES1, HES2, HES4, HID1, HILPDA, HIP1R, HIVEP1, HIVEP2, HIVEP3, HK1, HK2, HLA-DRB1, HMGA1, HMGCLL1, HNMT, HNRNPDL, HOOK2, HOXB1, HOXB2, HOXB3, HOXB9, HOXC11, HOXC13, HOXD8, HPDL, HPX, HR, HRK, HS6ST2, HS6ST3, HSD11B2, HSH2D, HSPB1, HSPB8, HTR1D, HYAL2, ICA1, ICAM5, ICOSLG, ID3, IDUA, IER2, IER3, IER5, IER5L, IFFO2, IFI44, IFI44L, IFIT2, IFIT3, IFITM10, IFT122, IFT140, IGDCC3, IGF1R, IGFBP3, IGFBP4, IGFBP5, IGSF3, IGSF9, IKZF2, IL17C, IL17REL, IL20, IL20RA, IL27RA, IL4R, IL6R, IMPDH1, INCA1, INF2, INHA, INHBB, INPP4B, INPP5J, INSIG1, INSR, INSYN1, IQANK1, IQCE, IQCJ-SCHIP1, IRF2, IRF2BP2, IRF2BPL, IRS1, IRS2, IRX3, IRX5, ISG20, ITGA2, ITGA3, ITGA5, ITGB4, ITGB5, ITGB6, ITPK1, ITPKA, ITPKC, ITPR2, ITPRID1, ITPRIP, ITPRIPL2, JADE2, JAG1, JAG2, JARID2, JUNB, JUP, KALRN, KAT2B, KAT6B, KAZALD1, KAZN, KCND3, KCNE4, KCNF1, KCNG3, KCNJ11, KCNJ2, KCNJ3, KCNK1, KCNK15, KCNK2, KCNK3, KCNK5, KCNK6, KCNN4, KCNQ4, KCTD15, KDM6B, KHNYN, KIAA0319, KIAA1217, KIF12, KIF13A, KIF13B, KIFC2, KIFC3, KIRREL3, KITLG, KLF10, KLF11, KLF12, KLF3, KLF4, KLF6, KLF9, KLHL13, KLHL4, KLLN, KLRD1, KMT5C, KNDC1, KREMEN2, KRT12, KRT15, KRT16, KRT18, KRT19, KRT20, KRT7, KRT8, KRT80, KRT83, KRT86, KRTAP5-1, KYNU, L1CAM, L3HYPDH, LAD1, LAMA3, LAMA5, LAMB2, LARGE1, LARP1, LASP1, LBHD1, LCP1, LDLR, LDLRAD3, LDLRAD4, LENG9, LFNG, LHFPL2, LHX1, LIF, LIN7A, LIPH, LITAF, LLGL2, LMCD1, LMNTD1, LMO1, LMO3, LMO4, LMTK3, LMX1B, LOXL3, LPAR6, LPCAT4, LPIN1, LRATD1, LRATD2, LRFN1, LRFN2, LRFN4, LRFN5, LRG1, LRIG1, LRP10, LRP2, LRP5, LRP8, LRRC15, LRRC26, LRRC42, LRRC73, LRRC75B, LRRFIP1, LRRN2, LRRTM4, LTBP3, LTBR, LURAP1L, LXN, LY6D, LYPD1, LYPD3, LYPD6B, LYZL2, LZTS2, MAB21L4, MACC1, MACIR, MAFA, MAFB, MAFK, MAG, MAGI1, MAL2, MALL, MALRD1, MAML3, MAMLD1, MAN1A1, MAOA, MAP1LC3B2, MAP3K5, MAP3K8, MAP7D1, MAPK11, MAPK12, MAPK15, MAPK4, MARCKS, MARVELD3, MAT2A, MATK, MB, MB21D2, MBNL2, MBOAT1, MBP, MCF2L, MCRIP2, MECOM, MED13L, MED22, MEF2D, MEGF6, MEGF9, MERTK, MESP1, MET, METRNL, METTL1, MGST1, MID1IP1, MID2, MIDEAS, MIDN, MINDY4, MISP, MISP3, MLLT3, MLLT6, MLPH, MLXIP, MME, MMEL1, MMP15, MMP16, MMP17, MMP9, MNT, MOB3B, MPP3, MPP7, MPPED2, MPST, MPZL2, MREG, MRM1, MSRB2, MST1R, MSX2, MTA3, MTFP1, MTMR11, MTSS2, MTUS1, MUC1, MUC16, MUC2, MUC5AC, MYADM, MYB, MYBBP1A, MYC, MYCL, MYEOV, MYLIP, MYO10, MYO16, MYO18A, MYO1B, MYO1C, MYO3B, MYOF, MYORG, MYZAP, MZB1, N4BP3, NAALADL2, NAB2, NACC2, NAIP, NAT1, NAV1, NAV2, NBEAL2, NCAM2, NCKAP5, NCOA3, NCOR2, NDST1, NDST4, NEBL, NECAB1, NECTIN1, NECTIN2, NECTIN4, NEDD4L, NEDD9, NEGR1, NEK6, NEK8, NEURL1, NFATC4, NFE2, NFE2L3, NFIA, NFIB, NFIC, NFKBIA, NFKBIZ, NHERF1, NHERF2, NHS, NHSL3, NIBAN2, NIBAN3, NID2, NIFK, NINJ1, NLE1, NMD3, NOL3, NOL4L, NOL6, NOP16, NOS1AP, NOTCH1, NOTCH3, NOX5, NOXA1, NPIPB3, NPIPB5, NPNT, NPY1R, NR1D1, NR2F2, NR2F6, NR3C1, NRARP, NRCAM, NREP, NRIP1, NRK, NRL, NRP1, NSMF, NT5E, NTN1, NTN4, NTRK2, NTRK3, NTSR1, NUAK1, NUDT4, NUDT8, NVL, NYNRIN, OBSCN, OBSL1, ODC1, OGFR, OLFM2, OPHN1, OPRM1, OR10H1, OR1I1, OSBPL10, OSGIN1, OSR2, OTOGL, OVOL1, OVOL2, OXTR, P2RX2, P2RX4, P2RY2, P2RY6, PACSIN3, PADI1, PADI2, PADI3, PAK4, PALLD, PALM3, PAQR5, PAQR7, PARD3, PARD6B, PARP9, PATJ, PATZ1, PBX1, PCDH1, PCDH10, PCDH19, PCDH7, PCDH8, PCDHAC2, PCED1B, PCSK6, PDCD4, PDE3B, PDE4A, PDE4B, PDE4D, PDE8A, PDGFA, PDGFB, PDGFRL, PDLIM5, PDZRN3, PER2, PER3, PERM1, PEX11A, PGAP6, PGGHG, PGM5, PGR, PHEX, PHF21B, PHF23, PHLDA1, PHLDA2, PHLDB2, PHLDB3, PIERCE1, PIEZO1, PIK3C2B, PIK3C2G, PIK3R1, PIK3R3, PIM3, PIP4K2A, PISD, PITPNC1, PITPNM1, PITPNM2, PITX1, PKD1L2, PKDCC, PKIA, PKIB, PKP1, PKP3, PLA2G3, PLA2G4F, PLAAT2, PLAU, PLCB3, PLCB4, PLCD3, PLCH1, PLCXD3, PLEC, PLEKHA2, PLEKHA6, PLEKHA7, PLEKHF1, PLEKHF2, PLEKHG2, PLEKHG6, PLEKHH2, PLEKHH3, PLEKHN1, PLEKHS1, PLK2, PLK3, PLLP, PLPP2, PLPP3, PLXNA1, PLXNA2, PLXNA3, PLXNA4, PLXNB1, PLXNB2, PLXNB3, PLXND1, PMEPA1, PMM2, PMP22, PNPLA7, PODXL, POLI, POLR1B, POLR1G, POSTN, POU2AF3, POU2F3, PPAN, PPARGC1B, PPFIA3, PPFIBP2, PPL, PPM1H, PPM1J, PPP1R13L, PPP1R16A, PPP1R3B, PPP1R3C, PPP1R9B, PPP3CA, PPRC1, PPT2, PRAG1, PREX1, PRICKLE1, PRICKLE2, PRICKLE3, PRKAR1B, PRKCD, PRKCE, PRLR, PROCA1, PROM2, PRR15, PRR15L, PRR19, PRR36, PRR5, PRR5-ARHGAP8, PRR7, PRRT1B, PRRT2, PRRT3, PRRT4, PRSS22, PRSS23, PRSS8, PRTG, PRXL2A, PRXL2B, PSCA, PSD3, PSD4, PTCH1, PTGES, PTGS1, PTHLH, PTK6, PTP4A2, PTPRF, PTPRH, PTPRJ, PTPRK, PUS1, PUS10, PUS7, PWWP2B, PXN, PYCR3, QPRT, RAB11FIP4, RAB15, RAB17, RAB20, RAB26, RAB27B, RAB31, RAB37, RAB3B, RAB3D, RAB3IL1, RAC3, RAI1, RAI14, RALB, RALGPS2, RAMP1, RAMP3, RAP1GAP, RAP1GAP2, RAP2C, RAPGEF3, RAPH1, RARA, RARG, RASA3, RASD1, RASEF, RASSF10, RASSF3, RASSF8, RBBP8NL, RBL2, RBM24, RBM47, RBPMS, RCAN3, RCC2, RCN3, REL, REPIN1, RERG, RERGL, RET, RETREG1, RFTN1, RFX5, RGL2, RGS10, RGS16, RGS17, RGS22, RGS8, RGS9BP, RHBDF1, RHBDL3, RHBG, RHOB, RHOBTB1, RHOBTB3, RHOD, RHOF, RHOH, RHOU, RHOV, RHPN2, RILPL1, RIN1, RINL, RIPOR1, RIPOR3, RMND1, RND3, RNF144B, RNF145, RNF152, RNF207, RNF208, RNF213, RNF223, RNF43, RNF44, ROM1, ROR2, RORC, RPP25, RPRM, RRAS, RRS1, RSPO1, RTKN, RTL8B, RTN4RL1, RUFY3, RUNDC3B, RUNX1, RUNX2, RUSC1, RXRA, S100A14, S100A16, S1PR3, SACK1A, SACK1B, SACK1H, SAG, SALL4, SAMD1, SAMD10, SAMD11, SAPCD2, SASH1, SBNO2, SCAMP4, SCARA3, SCART1, SCD, SCG5, SCIN, SCN1B, SCNN1A, SCUBE2, SDC1, SDC4, SEC14L1, SELENBP1, SEMA3B, SEMA3C, SEMA3F, SEMA4C, SEMA6B, SERHL2, SERPINE1, SERTAD3, SERTAD4, SETBP1, SGCG, SGK1, SGPP2, SGSM2, SH2B2, SH2D3A, SH2D4A, SH2D5, SH3BP2, SH3BP4, SH3BP5, SH3GLB2, SH3TC1, SH3TC2, SHB, SHH, SHISA2, SHISA5, SHISA9, SHLD2, SHROOM2, SHROOM3, SIAH2, SIDT1, SIGIRR, SIGLEC15, SIPA1L3, SIRPA, SIX4, SIX5, SLC11A2, SLC12A2, SLC12A5, SLC15A3, SLC16A3, SLC16A6, SLC16A7, SLC19A1, SLC19A2, SLC1A2, SLC1A5, SLC22A4, SLC22A5, SLC24A3, SLC25A29, SLC25A43, SLC25A45, SLC27A6, SLC28A1, SLC29A1, SLC29A2, SLC29A3, SLC2A10, SLC2A4RG, SLC2A6, SLC35A3, SLC35C1, SLC35D4, SLC38A1, SLC38A2, SLC38A5, SLC39A10, SLC39A6, SLC39A8, SLC3A2, SLC43A2, SLC44A2, SLC44A4, SLC45A3, SLC4A2, SLC4A8, SLC5A6, SLC5A8, SLC6A1, SLC6A14, SLC6A19, SLC6A20, SLC6A6, SLC6A9, SLC7A11, SLC7A2, SLC7A5, SLC9A1, SLC9A7, SLCO4A1, SLCO4C1, SLIT2, SLITRK1, SLITRK6, SMAD3, SMAD6, SMAD7, SMAGP, SMIM1, SMIM5, SMTNL2, SNAI1, SNAI2, SNX25, SNX33, SOCS3, SORL1, SOX12, SOX13, SOX2, SOX4, SOX9, SP5, SP6, SPACA6, SPATA13, SPATS2L, SPDEF, SPDYE2, SPHK1, SPINT1, SPIRE2, SPNS2, SPOCD1, SPRY1, SPTB, SPTBN2, SPTSSB, SRCIN1, SREBF1, SRGAP1, SRRM3, SRXN1, SSBP2, SSBP4, SSH3, SSPN, ST3GAL1, ST3GAL4, ST6GALNAC2, ST6GALNAC4, ST6GALNAC5, ST8SIA4, ST8SIA6, STARD10, STARD13, STARD4, STAT6, STC1, STC2, STEAP3, STEAP4, STING1, STMND1, STOM, STON1, STON2, STRA6, STX1A, SULF1, SULF2, SULT2B1, SUSD2, SUSD3, SV2B, SVIL, SYBU, SYNGR1, SYNGR2, SYNGR3, SYNJ2, SYNPO2, SYT1, SYT12, SYT15, SYT17, SYT7, SYT8, SYTL1, SYTL2, SYTL4, SYTL5, TACC1, TACSTD2, TAF1D, TAF4B, TAMALIN, TANC2, TARBP1, TBC1D30, TBC1D4, TBC1D9, TBKBP1, TBL1X, TBL1XR1, TBX2, TBX3, TBX6, TC2N, TCAF2, TCEA3, TCF3, TCF7L1, TEAD1, TEAD2, TEAD3, TEAD4, TENM3, TENT5A, TENT5C, TERT, TESMIN, TET3, TEX14, TFAP2A, TFAP2C, TFAP4, TFPI, TFPI2, TGFB1, TGFB2, TGFB3, TGFBI, TGFBR2, TGFBR3, TGIF1, TGIF2, TH, THBS1, THEM5, THEM6, THRA, THRB, TIGD5, TIMP3, TINAGL1, TINCR, TJP2, TJP3, TLCD1, TLE1, TLE2, TLE3, TLE6, TM4SF1, TMC6, TMCO6, TMEM131L, TMEM132A, TMEM135, TMEM150C, TMEM164, TMEM184A, TMEM229B, TMEM268, TMEM37, TMEM45B, TMEM51, TMEM63A, TMEM64, TMEM88, TMPRSS13, TMPRSS2, TMPRSS3, TMPRSS4, TMT1A, TMTC2, TNC, TNFRSF11B, TNFRSF12A, TNFRSF18, TNFRSF19, TNFRSF1A, TNFRSF21, TNFSF10, TNIK, TNK2, TNNI1, TNRC18, TNS1, TNS2, TNS3, TNS4, TOB1, TP53I11, TP53INP2, TPBG, TPCN1, TPD52, TPD52L1, TPM4, TPO, TRABD2A, TRAF3IP2, TRAF4, TRAF5, TRERF1, TRIB1, TRIB2, TRIB3, TRIM16, TRIM3, TRIM46, TRIM47, TRIM54, TRIM56, TRIM65, TRIM7, TRIP10, TRIP6, TRIQK, TRMT61A, TRPM4, TRPS1, TSC22D1, TSC22D3, TSKU, TSPAN1, TSPAN14, TSPAN15, TSPAN5, TTC39A, TTC39C, TTC6, TTC9, TTYH1, TULP1, TULP4, TWIST1, TWNK, TXLNB, TYRO3, UAP1L1, UBALD1, UBE2QL1, UBL3, UBL4A, UBQLN4, UBTF, UCK2, UFSP1, UGCG, UGDH, UGT1A6, UGT2B15, ULK1, UNC13D, UNC5A, UNC5C, USP2, USP25, USP3, UST, UTP18, UTRN, VASN, VAT1L, VAV2, VAV3, VDR, VEGFA, VEGFB, VEGFC, VIPR1, VIPR2, VLDLR, VPS37C, VTCN1, VWA1, VWA7, VWCE, VXN, WDR3, WDR43, WDR74, WFIKKN1, WIPF1, WNK2, WNT10B, WNT2B, WNT3, WNT3A, WNT6, WNT7B, WNT8B, WNT9A, WWC1, XBP1, XKRX, YBX2, YPEL3, ZBTB10, ZBTB2, ZBTB42, ZBTB7A, ZBTB7B, ZC3H12A, ZCCHC2, ZFHX3, ZFP36, ZFP36L1, ZFP36L2, ZFPM1, ZG16B, ZHX2, ZIC2, ZMIZ1, ZNF239, ZNF296, ZNF395, ZNF444, ZNF467, ZNF469, ZNF485, ZNF488, ZNF516, ZNF608, ZNF703, ZNF704, ZNF710, ZNF750, ZNF804A, ZNF827, ZNF860, ZNFX1, ZNRF1, ZNRF2

Column: pone.0262378.s009.xlsx-50_nM_ful_down-T47D
Caption: RNA-seq differential expression data for MCF7, T47D, and ZR751 cells treated with CPI-1612, Fulvestrant, or combination.Source data for S3A Fig.(XLSX)  Click here for additional data file
Genes (1583): A4GALT, ABCA1, ABCA12, ABCA2, ABCC12, ABCC3, ABCD1, ABCG1, ABHD11, ABTB2, ACER1, ACKR2, ACOT1, ACOT4, ACOT6, ACOX2, ACSL1, ACSL3, ACSM1, ACSS1, ACTA2, ACTL10, ACY1, ADAMTS15, ADAMTS7, ADAP1, ADARB2, ADAT3, ADCY10, ADGRF1, ADGRG1, ADGRG2, ADGRG6, ADH1C, ADIPOQ, ADM, ADM2, ADRA2A, ADRA2C, AFF3, AGAP3, AGPAT2, AGR3, AHDC1, AHNAK, AHNAK2, AJM1, AJUBA, AKAP1, AKNA, ALDH3B1, ALDH3B2, ALOXE3, ALS2CL, AMIGO2, AMZ1, ANGPT1, ANGPTL4, ANK3, ANKFN1, ANKRD1, ANKRD13B, ANKRD2, ANKRD22, ANKRD30B, ANKRD34A, ANKRD35, ANO2, ANXA11, ANXA3, ANXA9, AOPEP, APOBR, AR, ARC, AREG, ARFGEF3, ARHGAP23, ARHGAP27, ARHGAP29, ARHGAP30, ARHGAP35, ARHGAP40, ARHGAP8, ARHGDIB, ARHGEF10L, ARHGEF16, ARHGEF19, ARHGEF2, ARHGEF37, ARHGEF38, ARID3A, ARID3C, ARID5B, ARPC1B, ARRB1, ARRDC1, ARSG, ARSJ, ART4, ARTN, ARVCF, ASAP3, ASCL2, ASS1, ATF3, ATG9B, ATP10B, ATP6V0A4, ATP8B1, ATP8B3, ATXN1, AUTS2, B3GNT3, B3GNT9, B4GALT1, BACH2, BAG1, BAG3, BAHCC1, BAHD1, BAIAP2, BAIAP2L1, BAMBI, BANK1, BATF, BBC3, BCAR3, BCAS1, BCHE, BCL2L1, BCL3, BCL6, BCL9L, BCOR, BDKRB2, BFSP2, BHLHE40, BHLHE41, BIN1, BIN2, BLK, BLNK, BLVRB, BMF, BMP4, BMPER, BMPR1B, BNIPL, BOD1, BOK, BTG1, BTG2, C10orf95, C11orf52, C13orf46, C14orf132, C1QTNF6, C1orf116, C1orf210, C2CD2, C2CD2L, C2CD4C, C4BPB, C5AR2, C6orf132, C6orf141, C8orf34, C8orf58, C9orf152, CA12, CA8, CAB39L, CABLES1, CACFD1, CACNA1H, CACNA1I, CACNB1, CACNB3, CACNB4, CACNG4, CALCR, CAMK2N1, CAMKK1, CAMSAP3, CANT1, CAPN5, CAPS, CARD10, CARD14, CARD19, CARD9, CARNS1, CASP7, CASQ2, CASR, CASTOR1, CASZ1, CBARP, CBFA2T3, CBLC, CBLN2, CBX2, CBX4, CCDC102A, CCDC120, CCDC125, CCDC154, CCDC177, CCDC200, CCDC57, CCDC85A, CCDC85C, CCDC9, CCDC9B, CCL28, CCM2L, CCN1, CCN2, CCND1, CCNG2, CCNO, CCR7, CD22, CD24, CD37, CD55, CD82, CDC42EP1, CDC42EP4, CDC42SE1, CDH10, CDH13, CDH3, CDK18, CDKN1A, CDR2L, CDV3, CDYL2, CEBPA, CEBPB, CECR2, CERK, CFAP45, CFAP52, CFAP73, CFHR3, CGN, CHD4, CHKA, CHRM1, CHRNA3, CHST1, CHST15, CIB2, CISD3, CISH, CITED2, CITED4, CKB, CLCF1, CLDN1, CLDN3, CLDN4, CLDN8, CLEC3A, CLIC1, CLIC3, CLMB, CLMN, CLN3, CLN8, CLPSL1, CLUH, CMBL, CMTM7, CMTM8, CNN2, CNN3, CNOT12, COBL, COL1A1, COL27A1, COL2A1, COMT, COMTD1, CORO2A, COXFA4L2, CPT1A, CPTP, CR2, CRABP2, CRACDL, CRACR2B, CREB3L4, CRIP2, CRISPLD2, CRYBG1, CRYBG2, CSRNP1, CTBP2, CTDSP1, CTDSP2, CTDSPL, CTF1, CTXN1, CUEDC1, CXCL12, CXCR4, CXXC5, CYB561, CYBRD1, CYP1A1, CYP1B1, CYP2S1, CYS1, CYSRT1, DAB2IP, DAPK2, DBN1, DBNDD1, DBP, DCP2, DCPH1, DCST1, DDAH2, DDIT4, DDR1, DEF6, DEGS2, DENND2D, DENND3, DEPTOR, DGLUCY, DHRS3, DIPK1A, DKK1, DLG2, DLG3, DLG4, DLL1, DLX1, DLX3, DMPK, DNAAF8, DNAI1, DNAJC17, DNAJC22, DOK7, DOP1B, DPPA2, DSCAM, DSP, DTX1, DUSP1, DUSP16, DUSP4, DUSP5, DUSP6, DUSP8, EBF4, EBPL, ECI1, EDARADD, EDN1, EDN2, EEIG1, EFEMP1, EFHD1, EFNA1, EFNA3, EFNA4, EFNA5, EFS, EGLN2, EGLN3, EGR3, EHD1, EHD4, EHF, EIF5AL1, ELF3, ELF5, ELL3, ELOVL1, EML3, EMP2, ENC1, ENO1, EPAS1, EPB41L1, EPB41L4A, EPGN, EPHA4, EPHB3, EPHB6, EPN3, EPPK1, EPS15, EPS15L1, EPS8L1, EPS8L2, ERBB2, ERBB3, ERF, ERRFI1, ERVV-2, ESPN, ESR1, ESRP1, ESRP2, ESRRA, ESRRG, ETHE1, ETV6, EVPL, EVPLL, EXPH5, EXTL1, EYA2, EZR, F12, F7, FAM110A, FAM110C, FAM167A, FAM174B, FAM184B, FAM20C, FAM89B, FAS, FASN, FAT2, FBP1, FBXL8, FBXO32, FCGR1A, FCHO1, FDFT1, FGD3, FGD5, FGF23, FGFR2, FHL2, FHOD1, FIBIN, FJX1, FKBP5, FLII, FLNA, FLNB, FLRT3, FMN1, FMNL1, FMOD, FN1, FNBP1L, FOS, FOSL2, FOXA1, FOXD2, FOXJ1, FOXN1, FOXO6, FRAT1, FRAT2, FREM2, FRMD3, FRMD4A, FSTL3, FUT2, FUT9, FXYD5, FZD2, FZD5, GAB1, GADD45B, GADD45G, GALNT10, GALNT12, GALNT7, GALNT9, GARNL3, GAS2L1, GASK1A, GASK1B, GATA3, GATA4, GATA5, GCNT2, GCSAM, GGT1, GGT6, GHR, GIPC1, GIPR, GJA1, GLI3, GLIS2, GLUL, GNAI1, GNB1L, GNG11, GNMT, GOLGA7B, GPD1L, GPNMB, GPR132, GPR157, GPR158, GPR37L1, GPR39, GPR68, GPR87, GPRC5A, GPRC5C, GPX4, GRAMD1A, GRB10, GRB7, GREB1, GREM2, GRHL1, GRHL2, GRHL3, GRIN1, GRINA, GRPR, GSDMD, GSE1, GUCY1A2, H1-10, H2AJ, H2BC26, H3C10, H3C12, HAGHL, HCAR1, HDAC5, HDAC7, HDAC9, HDGF, HEATR4, HEBP2, HEG1, HES1, HES2, HES4, HEY2, HID1, HILPDA, HIP1R, HIVEP1, HIVEP2, HIVEP3, HK1, HMG20B, HMGA1, HOMEZ, HOPX, HOXB2, HOXB3, HOXB9, HOXC10, HOXC11, HOXC12, HOXC13, HOXC4, HPSE2, HPX, HR, HRAS, HS3ST3B1, HSBP1L1, HSD11B2, HSD17B1, HSPA1L, HSPB1, HSPB8, HSPG2, HYAL1, ICAM3, ICOSLG, ID1, ID2, ID3, IER2, IER3, IER5, IER5L, IFITM10, IFITM2, IFT25, IGDCC3, IGF1R, IGFBP4, IGFBP5, IGSF3, IGSF5, IGSF9, IKZF2, IL17RE, IL1R1, IL20RA, IL3RA, IL6R, IMPDH1, INAFM1, INAVA, INF2, INHBB, INHBE, INPP4B, INPP5J, INPPL1, IQANK1, IQCE, IQCJ-SCHIP1, IRF2, IRF2BP2, IRF2BPL, IRS1, IRX3, IRX5, ISYNA1, ITGA10, ITGA5, ITGAL, ITGB4, ITPK1, ITPKC, ITPR1, ITPRID1, ITPRIPL2, IVL, JADE2, JAG2, JAK1, JAK3, JDP2, JPH1, JPH2, JUN, JUNB, JUND, JUP, KALRN, KAZALD1, KCNC1, KCNC3, KCNC4, KCNF1, KCNJ11, KCNK2, KCNK5, KCNK6, KCNMA1, KCNMB2, KCNN4, KCNQ1, KCNQ4, KCNS3, KCTD1, KCTD11, KCTD15, KCTD3, KCTD6, KDM4B, KDM6B, KEAP1, KHNYN, KIAA0040, KIAA1217, KIF12, KIF13B, KIFC2, KIFC3, KISS1R, KITLG, KLF10, KLF11, KLF16, KLF3, KLF4, KLF6, KLF7, KLF8, KLF9, KLHDC7A, KLHDC7B, KLHL13, KLHL25, KLHL38, KLK10, KMO, KMT5C, KNDC1, KREMEN2, KRT15, KRT18, KRT19, KRT23, KRT4, KRT7, KRT8, KRT80, KRT83, KRTAP3-1, KYNU, LAD1, LAMA5, LAMB2, LARGE2, LASP1, LCN2, LCP1, LDAF1, LDB1, LDLR, LDLRAD3, LDLRAD4, LENG9, LFNG, LGALS8, LHX1, LHX4, LIMK2, LIN28A, LINGO4, LIPH, LIPM, LITAF, LMCD1, LMNA, LMO4, LMTK3, LNPEP, LNX1, LNX2, LPAR1, LPAR6, LPIN1, LRATD2, LRFN4, LRG1, LRIG1, LRIG3, LRP4, LRRC24, LRRC26, LRRC31, LRRC42, LRRC56, LRRC73, LRRC75B, LRRFIP1, LRRN1, LRRN2, LRRN3, LRTOMT, LSMEM1, LTBP3, LURAP1L, LY6E, LYNX1, LYNX1-SLURP2, LYPD3, LYPD6B, LZTS2, MAB21L4, MACIR, MACROD1, MAFA, MAFF, MAFK, MAGEB17, MAGI3, MAGIX, MAML3, MAMSTR, MAP1B, MAP3K1, MAP3K14, MAP3K6, MAP6D1, MAP7D1, MAPK11, MAPK15, MAPKAPK3, MARCKS, MARVELD3, MAT2A, MAZ, MB, MB21D2, MBOAT1, MCAM, MCEE, MCHR1, MCIDAS, MCRIP2, MECOM, MED22, METRNL, METTL27, MFNG, MGST1, MGST2, MICALL2, MID1, MID1IP1, MIDEAS, MIDN, MIEF2, MISP, MISP3, MKNK2, MLLT6, MLPH, MMEL1, MMP11, MMP17, MMRN2, MN1, MOB3B, MPP2, MPP3, MPPED2, MPST, MPZL2, MREG, MROH8, MST1R, MSX2, MT2A, MTA3, MTUS1, MUC1, MUC16, MUCL3, MX2, MXRA8, MYADM, MYB, MYC, MYCL, MYEOV, MYH11, MYO10, MYO15A, MYO1C, MYORG, MYRFL, MYZAP, MZB1, N4BP3, NAB2, NACC2, NAIP, NBEAL2, NBPF10, NCF2, NCKAP1L, NCKAP5L, NCMAP, NCOR2, NDRG1, NDST1, NDST4, NECAB2, NECAB3, NECTIN1, NECTIN2, NECTIN4, NEDD4L, NEK6, NEK8, NEURL1B, NEUROD2, NFATC1, NFATC4, NFE2, NFIA, NFIB, NFIC, NFIX, NHERF1, NHERF2, NHSL3, NIBAN2, NICOL1, NINJ1, NIPAL3, NIPAL4, NOD2, NOL3, NOL4, NOL4L, NOTCH3, NOXA1, NPIPB13, NPIPB15, NPR3, NR1D1, NR1I3, NR2F1, NR2F2, NR2F6, NR4A1, NRARP, NREP, NRL, NRM, NTN4, NUAK2, NUDT4, NUDT4B, NUDT8, NUMA1, NUMBL, NUPR1, NXNL2, NXPH3, NYNRIN, ODAD3, OLFM1, OLFML3, OLR1, ORAI1, OSBPL10, OSBPL5, OSGIN1, OTOR, OVGP1, OVOL1, OVOL2, P2RY2, P2RY6, PACSIN2, PACSIN3, PADI3, PAFAH1B3, PAK4, PALLD, PALM3, PALMD, PANX2, PAQR4, PAQR7, PARD6B, PATJ, PATZ1, PAXX, PBX1, PCDH1, PCDH7, PCED1B, PCGF2, PCP4, PCSK4, PDCD4, PDGFA, PDGFB, PDGFC, PDZD2, PDZRN3, PER1, PER2, PERM1, PFKFB3, PFKFB4, PGAP6, PGCKA1, PGLYRP2, PGR, PGRMC2, PHACTR1, PHACTR3, PHEX, PHF20, PHF23, PHLDA1, PHLDA2, PHLDA3, PHLDB1, PHLDB2, PHOSPHO2, PIAS3, PIERCE1, PIK3C2B, PIK3IP1, PIK3R1, PIK3R3, PISD, PITPNM1, PITX1, PKD1L2, PKIB, PKP1, PKP2, PKP3, PLA2G3, PLA2G4F, PLA2G6, PLAAT2, PLAAT3, PLAAT5, PLCD3, PLCE1, PLCH1, PLEC, PLEKHA6, PLEKHA7, PLEKHD1, PLEKHF1, PLEKHF2, PLEKHG4B, PLEKHG5, PLEKHG6, PLEKHH3, PLEKHN1, PLEKHS1, PLGLB1, PLK2, PLLP, PLPP2, PLPP3, PLPPR3, PLSCR3, PLXNB1, PLXNB2, PLXND1, PMEPA1, PNPLA3, PNPLA7, PNRC1, POLD4, POU2AF3, POU2F3, PPARGC1B, PPFIA3, PPM1K, PPP1R13L, PPP1R14B, PPP1R18, PPP1R3B, PPP1R9B, PPP3CA, PPP4R4, PRAG1, PRAME, PRDM11, PREX1, PRICKLE3, PRICKLE4, PRKCD, PRKCE, PRLR, PRMT2IP, PROB1, PROCA1, PRODH, PRPH, PRR15, PRR15L, PRR19, PRR5, PRR7, PRRT1, PRRT1B, PRSS22, PRSS27, PRSS8, PRX, PSD4, PSTPIP2, PTCH1, PTGDS, PTGER3, PTGER4, PTGES, PTK6, PTP4A2, PTPN13, PUS10, PUSL1, PWWP2B, PXK, PXN, PYGM, QPRT, RAB11FIP4, RAB15, RAB17, RAB18, RAB20, RAB26, RAB27B, RAB31, RAB37, RAB3D, RAB40C, RAB6C, RAB7B, RABEP1, RAC3, RAET1E, RAI1, RALGPS2, RANBP3L, RAP2C, RAPGEF3, RAPGEFL1, RARA, RARG, RASA3, RASA4B, RASAL1, RASD2, RASL11B, RASSF10, RASSF3, RASSF7, RBBP8NL, RBM20, RBMS2, RBPMS, RCAN1, RCAN3, RCC2, RCOR2, REEP6, REM2, RERG, RFX5, RGL2, RGS14, RGS16, RHBDF1, RHOB, RHOBTB1, RHOC, RHOH, RHOV, RIMS1, RIN1, RIN2, RIPK4, RIPOR1, RIPOR3, RND3, RNF144B, RNF152, RNF208, RNF222, RNF223, RNF39, RNF43, ROM1, ROR2, RORC, RPS6KA1, RRAS, RRS1, RTBDN, RTKN, RTL10, RTN2, RTN4, RTN4RL1, RTN4RL2, RUNX1, RUNX1T1, RUNX2, RUSC1, RXRA, S100A10, S100A11, S100A16, S100A9, S1PR5, SACK1A, SACK1H, SAMD10, SAMD11, SAMD4A, SAP25, SAPCD2, SASH1, SATB1, SAXO4, SBNO2, SCARA3, SCD, SCGB3A1, SCN1B, SCNN1A, SDC1, SDC4, SEC14L2, SELENBP1, SEMA3C, SEMA3F, SEMA6A, SEMA7A, SERINC2, SERPINA6, SERTAD1, SERTAD3, SERTAD4, SETBP1, SFN, SH2D3A, SH2D4A, SH3BP1, SH3BP4, SH3GLB2, SH3RF1, SH3RF2, SH3TC2, SHANK2, SHB, SHC1, SHISA2, SHISA9, SHOC2, SHROOM2, SHROOM4, SIAH2, SIDT1, SIGIRR, SIPA1, SIRPA, SIX5, SLC10A3, SLC11A2, SLC15A3, SLC16A3, SLC16A5, SLC16A6, SLC1A2, SLC1A5, SLC22A23, SLC22A4, SLC22A5, SLC25A18, SLC25A29, SLC25A48, SLC27A1, SLC27A5, SLC29A1, SLC29A2, SLC2A10, SLC2A4, SLC2A4RG, SLC2A6, SLC35A1, SLC35D4, SLC37A1, SLC39A4, SLC39A5, SLC3A2, SLC40A1, SLC43A1, SLC44A2, SLC48A1, SLC49A3, SLC52A3, SLC5A6, SLC61A1, SLC67A1, SLC6A4, SLC6A6, SLC6A9, SLC7A5, SLC7A8, SLC9A1, SLC9A2, SMAD6, SMAD7, SMAGP, SMARCD2, SMIM1, SMIM5, SNAPC2, SNCG, SOCS2, SOCS3, SOD3, SORBS2, SOX12, SOX13, SOX2, SOX4, SOX9, SP6, SPACA6, SPATA13, SPATA24, SPATA2L, SPDEF, SPINT1, SPNS2, SPOCD1, SPRY1, SPTBN2, SPTLC2, SPTLC3, SPTSSB, SQOR, SQSTM1, SRARP, SRCIN1, SREBF1, SRGAP3, SRMS, SRXN1, SSBP4, SSH3, SSNA1, SSTR2, ST3GAL1, ST3GAL4, ST6GAL1, ST6GALNAC2, ST8SIA6, STARD10, STARD13, STARD4, STAT6, STC1, STC2, STEAP3, STMND1, STON1, STUM, STX3, SULF1, SULT1B1, SULT2B1, SUSD3, SVIL, SYBU, SYCP2, SYNC, SYNGAP1, SYNGR2, SYNJ2, SYNPO, SYT12, SYT17, SYTL1, SYTL3, TACC2, TACSTD2, TAGLN2, TBC1D30, TBC1D4, TBL1X, TBL1XR1, TBX1, TBXA2R, TC2N, TCAF2, TCEA3, TCF4, TCF7L1, TCF7L2, TEAD2, TEAD3, TEAD4, TEDC1, TENM2, TENM3, TENT5B, TENT5C, TERT, TESK1, TESK2, TESMIN, TFAP2A, TFAP2B, TFAP2C, TFAP4, TFEB, TGFB2, TGFB3, TGFBR1, TGIF2, THBS1, THEM5, THRA, THRB, THRSP, TIPE1, TJP2, TJP3, TLCD1, TLE1, TLE2, TLE3, TLE5, TLE6, TM4SF1, TM4SF18, TMC5, TMC6, TMC8, TMEM102, TMEM106A, TMEM121, TMEM131L, TMEM132A, TMEM134, TMEM135, TMEM139, TMEM150A, TMEM164, TMEM184A, TMEM205, TMEM210, TMEM229B, TMEM238, TMEM265, TMEM268, TMEM37, TMEM40, TMEM45B, TMEM52B, TMEM63A, TMEM86A, TMEM92, TMPRSS13, TMPRSS2, TMPRSS3, TMSB4X, TMTC1, TMTC2, TMUB1, TNFAIP2, TNFRSF12A, TNFRSF1A, TNFRSF25, TNFSF10, TNFSF13, TNFSF15, TNIK, TNK1, TNK2, TNNC1, TNNI1, TNNI2, TNRC18, TNS1, TNS2, TNS3, TNS4, TOB1, TP53INP2, TP63, TPBG, TPD52L1, TPO, TPRG1, TPRN, TPSG1, TRAF4, TRAM2, TRERF1, TRIB1, TRIB3, TRIL, TRIM17, TRIM29, TRIM3, TRIM46, TRIM47, TRIM6, TRIM62, TRIM8, TRIP10, TRMT9B, TRPC6, TRPM2, TRPM4, TRPM8, TRPS1, TRPV6, TSC22D1, TSC22D3, TSC22D4, TSKU, TSPAN12, TSPAN15, TSPAN4, TSPAN9, TTC39A, TTC39B, TTC6, TTYH1, TULP1, TXLNB, TYMP, TYRP1, UAP1L1, UBE2G1, UBL3, UBL4A, UBTD1, UGCG, UNC13D, UNC5A, UNC5B, UPK3B, UQCC5, USP2, USP43, UST, VAMP5, VASN, VASP, VAV1, VAV3, VCAN, VDR, VEGFB, VEPH1, VEZF1, VIPR1, VPS37C, VSIG10L, VTCN1, VWA1, VXN, WEE1, WFIKKN1, WFIKKN2, WIPI1, WNK2, WNT4, WNT7B, WNT9A, WT1, WWC1, XBP1, XKRX, YBX2, YPEL3, ZBTB32, ZBTB4, ZBTB40, ZBTB42, ZBTB7A, ZBTB7B, ZC3H12A, ZFHX3, ZFP36, ZFP36L1, ZFP36L2, ZFPM1, ZFPM2, ZG16B, ZHX2, ZMIZ1, ZNF296, ZNF385A, ZNF395, ZNF444, ZNF467, ZNF469, ZNF488, ZNF503, ZNF532, ZNF552, ZNF575, ZNF587B, ZNF608, ZNF703, ZNF704, ZNF750, ZNF860, ZNFX1, ZNRF1
